Paper: PMC10847447 (part 1 of 4)
Gene lists read by software from the paper's tables and supplementary files (Rummagene). Names were converted to human gene symbols, whatever the organism studied; row order is not kept.

Column: 41598_2024_53422_MOESM3_ESM.xls-RNA-seq-KO_name
Genes (2472): AKAP1, PDP1, DDHD1, DPP7, DNAJC13, SRPK2, METTL14, PGAP1, LEMD3, AURKA, ABCB8, DNAJC9, TYW3, ROCK2, KLF5, ANXA4, CDC25B, CAPN7, CISD2, MYNN, ALDH5A1, LRWD1, CHMP2B, SDCBP, MCM9, VAMP4, THOC7, LYPLA1, AFF1, NPHP1, NOM1, DHX30, VPS4A, RABGGTA, HERC3, POLQ, CEP350, PRMT1, SLC16A3, PLOD3, PRDM1, B3GNT2, LCA5, FDPS, PAK4, COMMD2, MAP7D1, CPT1A, UQCC2, YIPF6, ZMYM1, RBM7, ZNF106, TEFM, OBSL1, TBC1D12, ASB3, RFXANK, LUM, TPRN, MLH3, CYB561D2, DPM1, WEE1, MEGF6, CHCHD3, CEP78, CAV1, GGPS1, VPS41, OAZ1, MCM8, NSRP1, SF3B6, ITM2B, TAX1BP3, HOOK3, CDAN1, CDCA2, TRIM56, DNA2, WSB1, RFC1, TIPIN, MTX1, MAP4, TICAM1, CDK5RAP2, MT-ND4, FASN, SCAPER, AKR1C1, VPS54, ACBD3, TRAPPC11, MRPS24, ZNHIT3, CLGN, UBR2, EDEM1, RTKN, MYO6, MBD5, AGK, BET1, FANCG, QTRT1, EEF2K, SPRTN, NDST1, TOP1, QPCT, SCO2, DAB2, TLL1, PPIL3, EDIL3, TDP2, MRPS35, APOO, SRP72, ZSWIM8, SCNM1, CPS1, WDR54, BMS1, SGSH, UBE3C, POLM, FTL, AMBRA1, HSBP1, BARD1, PNRC1, FBXW8, CCDC174, ACVR2B, SPART, DNAJB12, SMC6, RXYLT1, NEK2, ARAP2, STT3A, RECQL4, NDUFA9, TFDP1, ERCC1, DEK, TRIM16, PGM3, C1GALT1, CENPH, ZFP91, KMT2E, OGT, ADAM15, EIF5, FOXO3, EIF2B2, ITGA7, RBM45, EIF4B, VAPA, CALHM2, ARSK, DHRS1, MNAT1, TTC32, ARL1, NEK7, SRCAP, TOMM6, DDX50, DEGS1, RDH14, ERCC6L2, MED11, PIN1, PDCD10, PUM3, PTDSS1, WTAP, MIB1, EMC10, CATSPER2, SH3BP2, ZCWPW2, G6PC1, PRDX3, CREB3, TSEN34, CD24, HTT, ARPC2, ABCA3, RFWD3, SENP6, CCNH, SMG9, ANKRD13A, SH2D4A, CABIN1, PITPNM1, ZNF142, TGFBR3, SLC61A1, USP28, AK3, CISD1, SFN, DONSON, FHOD1, STMN1, ODAD2, SHKBP1, FAM20B, TTF1, WDR47, PLK4, VPS13B, ARGLU1, NEK3, SYNE2, ASPH, RYK, ASAH1, JMY, ACOT7, TGFBR2, CLN5, LAMB2, HNRNPU, CPAP, ING3, CHD7, MCL1, PGM2, WDFY1, APOOL, PPIL4, SERPINB1, FOLR1, FBXW9, ELL, TRMT2A, GZF1, KIN, KDSR, ZWILCH, KLHL7, RASSF3, ZC3H14, LMO4, BPGM, SLC35E1, EPGN, CWC27, CASP6, STOM, PDE3B, IL32, NDUFB7, GCA, BRMS1, FKBP3, JAZF1, ADCY7, OASL, PIAS1, PLK1, SLC35A4, CHD1L, MED12, KLHL11, DUS4L, DNAJC8, SNX13, HACE1, LSM8, PKP2, CELSR2, COQ4, TOPBP1, COMMD8, DNAJC10, PIGN, ARL4A, RNF19A, TTLL4, RAB12, EPRS1, FLNA, ZCCHC2, TMA16, ALMS1, MTPAP, SIGIRR, TMEM237, RAB14, GCC2, ETV1, SPAG16, NPY4R, POT1, ERF, KRR1, GPAA1, TBC1D5, AIMP2, NUP37, TFDP2, CAMK1, TMEM106B, UBE2Q1, HMGCS1, PRKCI, XPOT, RAP1B, TRRAP, HSD17B8, PPP4C, MRPL52, ABCB6, COXFA4, LSM2, AKAP13, UGCG, ZBED3, PTAR1, SHISA5, RAB5C, USP2, DNMBP, DDB1, KCTD18, UTP20, GNG11, KRI1, PRKX, ZBTB38, KIF3A, ZNF148, PRMT3, RRM2, YPEL5, APEH, HELZ2, SLC1A5, SOCS4, CHAF1A, RBM18, FSTL1, HAUS2, CAPN1, FASTK, DIAPH1, TSR1, MRE11, USP21, PTCD3, SACK1H, LARP1, POLD2, MITF, RAB33B, ARV1, PEX3, FNDC3A, VAMP1, FGF2, NDUFS7, EIF2AK4, NASP, ZBTB1, PRIMPOL, RASL11A, BRAF, SNAP29, DIS3L, TRPC6, BCAS2, ECSIT, CARD10, CTSD, CYP2S1, SRXN1, CALD1, PJA2, HMGB3, CHERP, RICTOR, MRPL53, SCARB1, TBL2, SLC43A3, ABCA2, PMF1, ASCC3, SLC38A9, KATNA1, TOMM22, CCT6A, TCF20, PLOD1, HECTD3, PRMT6, PHF20, IFT74, TTC38, SPON2, LGALS1, DARS1, COMMD9, PFDN2, U2SURP, ATG3, ECM2, SPINK13, NMNAT1, ACOT13, GNG10, KIF15, TBK1, DNM1L, CAPG, TMED7, SUFU, SLC16A6, C1QBP, PIN4, WAC, DCN, SVEP1, ORC3, NNMT, NEDD8, VPS28, S100P, RNASEH2A, EZR, AGFG1, MRPL37, STX6, NDUFAF8, NNT, RNF26, ITPR1, PLS3, A2M, FAM32A, CKS1B, IREB2, GALNS, SVIL, UBC, RNF146, NUS1, MRPS22, RABGGTB, RAB2A, HDGF, LAMTOR4, LSM12, DCK, UTP15, BMPR2, DIP2B, ANP32E, GOLGB1, EIF2AK1, BBS7, IBTK, B4GALT1, ZBTB25, PSMB5, OTUD1, USP34, SPAST, XPC, GSN, RNF167, PODXL2, SGO2, CTR9, MED4, USP25, RNF34, SMS, POLK, TIMMDC1, RTN4, CRBN, SMAD2, TAPBP, RB1, MSL3, LGALS8, PHB1, PDCD6, ZEB1, EHF, NUDT16, FKTN, EEF1D, CENPA, CNTRL, YTHDC2, CUL7, E4F1, ZNF335, UBE2Z, CEBPD, FBXO28, NEGR1, E2F6, CWC15, GPATCH2, RMI2, L2HGDH, BRD8, SP100, UTP18, CLSTN1, POLA1, PIAS2, CAPN2, PURA, FYN, ITPR2, RRP9, PHRF1, IFT80, B4GALT4, NSA2, TMEM106C, LOX, OTUD4, VPS50, RAN, DNAJB9, MRPS27, FANCM, TSPAN12, ZWINT, MRPL50, WDR13, COPE, SLC25A43, WAPL, TSC2, HELQ, GABPB1, PCNA, PITX2, SIX2, SENP7, DCTN6, DSP, GPR157, CCDC22, ABHD11, MDH1, LTN1, TUBE1, SDCCAG8, CEP192, NDUFAF7, IL1RAP, CKAP5, ZMYND8, PREPL, UBTF, NUP43, FBXO21, JAK2, GOPC, BCKDK, JUP, RNASEK, KIF14, RAB1B, UBLCP1, GLMN, PTPRK, ELP2, CSNK1D, ZC3H7A, ILK, COX16, EBAG9, NR1D1, TARBP2, NEIL3, NRAS, MT-ND4L, MRPS30, HEMK2, XBP1, DSN1, MCM3AP, TNKS, SELENBP1, DLG1, UFC1, TGS1, GATAD1, CEP128, EHD2, SETDB2, FN3K, GNG12, CDK6, CEPT1, PNKP, PIGX, RRM1, TBC1D23, HNRNPL, AGXT, ALDH7A1, EPHX1, RPA3, MED27, SIN3B, EFCAB6, TRIM26, ABLIM1, CENPK, LMNB1, PTPRU, ARHGEF9, PEF1, WASHC3, DIP2A, LYN, RNASEH2C, GNPTAB, GNA13, HS2ST1, HTD2, DUSP1, RNF213, GID4, SNRPA, IMP4, HMGXB4, CALR, NDUFB3, NDUFB1, DNASE2, SMCHD1, SYF2, SPHK1, TBC1D1, UVRAG, APEX2, CD59, ING1, MBP, PTTG1, POMGNT1, BNIP3, P2RY11, ABI1, SDF4, KLHL23, RNF169, ARF3, HNRNPA0, TM9SF3, GSDMB, AAAS, B3GAT3, HMGN1, MICOS13, CENPC, B9D1, WSB2, RBM3, DSE, SP6, BLVRB, FUBP1, SDE2, PERP, P3H1, CDC20, PSMC3IP, WDR89, ZBTB7A, EZH2, HAUS3, MED16, PLAAT3, ACSF3, AHR, INTS5, UTP23, SSR4, SNX16, SGPP1, FMNL1, ROCK1, GAMT, PCGF5, ITPA, ARPC3, ABHD10, URI1, BNC1, DSG2, LACTB2, MFN1, CLCN7, ANKRD44, CPM, DHX29, SEC24B, MRPL41, VMA21, MTRR, SLC25A46, SMAD5, SAP30, HERC2, COG1, PSME1, CUL3, NAF1, ELK1, SMPD2, LIG3, HNMT, M6PR, BTBD10, SETD6, MCU, DDA1, MRPL55, TGFB1, CHRNA5, RALBP1, GNB1, MCM2, LAMB3, ABL2, CHEK2, ALG2, CCDC14, GOLGA1, TRIM59, EYA4, FZD3, STAT6, HMGB1, TTLL7, SIX5, MT-CO1, ARMC1, USP40, NUMBL, SLC35F5, TAF1D, PRPF38A, NPRL2, MED13, FBXL4, FBXW5, BBS10, FKBP7, SMAD1, GRB7, CLIC1, TREX2, L3MBTL1, TMOD1, ORC4, BACE2, LIN7A, CDC42, ANKRD50, POLD3, HPGD, ANXA2, CCDC47, EIF2AK3, GGH, ZBTB14, DCXR, PTPDC1, SIAE, DNAJB14, ABI2, VEGFB, TM4SF1, ANXA1, FOXO1, RRP1, NPR3, SNRNP48, GPR137, HMGB2, CEP76, APAF1, COPG1, PCNT, ASB6, TRPC4AP, STX16, ORC6, DPAGT1, TBC1D15, ARHGEF5, XPO4, NPEPL1, RNH1, PIGT, ORC5, SLTM, RPP38, AAGAB, FKBP8, MT-ND5, STYX, VIM, GPX4, RAD50, LEO1, DHX34, EIF4G1, RASAL2, SELENOT, PSPC1, S100A10, PI4KB, LIMK1, DMD, CUL5, BOK, NT5C3A, DDX1, TBC1D3, RIPK2, CHD6, SNAPC2, MAPKBP1, DRAM2, SHC1, HABP4, ITGB5, TMPO, STIL, VPS33A, ZBTB21, FZD6, EIF3D, DYRK1A, F8, NDUFS4, SSNA1, AKT1, URB2, ATAD2, STIM2, NQO2, FABP5, ATN1, LMLN, COBLL1, INO80D, LMF1, RAB21, INTS10, FRS2, PLAG1, OBI1, CCT7, CILK1, ZBTB6, EFCAB7, ADPGK, DAG1, ANXA3, CD320, MAP7, ATG5, PPP5C, TTC7A, CD47, EXO1, WDR83OS, COG5, DCP1B, GALK2, PPWD1, NUP88, LARP4, SH3GLB2, NEDD1, GSTP1, RYBP, VPS45, MPG, EIF3G, MYO10, VPS52, ETV4, MGA, RDH11, CASP8, ACY1, GANC, CCDC15, YWHAE, CHCHD10, FHL3, CYCS, ZMAT3, IFT88, KGD4, ONECUT2, FIGNL1, RDH10, RRP12, SIPA1, MAPK8, EIF3M, EIF4H, TNS1, SP2, ZCRB1, ERMARD, RPF1, HDAC8, FSD1, GPRC5A, WASF2, EREG, SKAP2, SPTA1, RUSC2, NPRL3, FDXR, SAMTOR, ELOVL1, YIF1A, SKIL, ZNF326, RPH3AL, DCTN4, TMEM70, GNAL, SNX17, SNRPA1, SYNM, ISY1, DDX28, SPTBN2, ARHGEF17, NRBP1, HAX1, AEBP2, KCNMB2, STX17, DUS1L, COMMD6, CHID1, PMS1, PTCD1, FBXO22, FGD1, SMC2, PCBP2, NSD1, TRIO, VPS35, PLA2G15, MT-CO3, SIVA1, RNF6, ZFAND1, RPUSD3, PKD2, PKN3, BCLAF1, NFKBIL1, SENP5, TFPI, ATR, SCYL1, TTLL12, HPS4, EXTL3, ARPC4, FRMD4A, SNX15, HERC4, GRN, CCNG2, MRPL39, COX7A1, RPAP3, SPOCK1, ECH1, PAICS, PANX1, KCTD3, EDC3, ZNF274, SRP19, GNAQ, TOPORS, NUDT9, ISCA1, WDR26, TRIP11, RNF11, LAMC3, TAGLN, CENPQ, KLHL28, CANT1, THOP1, URM1, FUNDC2, NTN4, CBLL1, UBXN7, RAB27B, GGCX, COX20, IGFBP3, CERT1, ADNP2, SPIDR, RAVER1, MAP7D3, ITPR3, UTP11, LSM1, PHKG1, EHD4, ITSN1, MT-ND3, PSMD10, CYP39A1, NDUFS1, TBCC, MARK1, MCM6, PPP1R11, MDH2, ACAD10, INTS12, TMED3, DCTN1, DTWD1, ANKRD26, GLCE, NICN1, SUPT20H, AQR, USP31, HNRNPM, LIN54, RSF1, TYSND1, SUPT7L, MED28, SGTB, PPP6C, ALG10, RAB4B, LPGAT1, SND1, SMPD4, MGAT1, RPP25, EIF3J, ACP1, URB1, SENP3, PLS1, NFKBIA, EZH1, BAG5, ATG16L2, KIAA0825, RAC1, PROS1, BBIP1, MICU1, NMD3, ALG3, POLG2, AKAP10, CDK2, JUNB, MYL6, RALB, TFCP2, TIMM17A, WDR41, SOX4, BEX3, CNST, SCOC, FADS2, MSL2, FBXL3, RAB5A, ZNF451, EIF5B, CEP70, PTH2, CNP, HSF1, VKORC1, PLEC, MALT1, UST, TMEM33, MCM10, LYPLA2, TFB2M, MAP2, HSPB8, CARNMT1, DDI1, WDR53, NKTR, VPS8, SYT12, APC, PRSS23, CIITA, USP48, PRDX6, HADHB, PIGL, MACF1, RAB27A, MKLN1, HTATIP2, OTULIN, SNX4, SCML2, ZBTB43, HMGN4, P2RX5, ERAP1, INTS2, MRPL54, DNAJC12, RDX, ZZZ3, PER1, PTDSS2, SLC16A7, COASY, CHST11, IFI16, GPD1, QKI, CCT2, ATP13A2, HYOU1, NBR1, TDP1, NDUFA11, NDUFA2, FBXL17, ZFR, PPIA, BLOC1S2, DPH2, MDM2, RAB43, NRBF2, OFD1, DDX39A, CLN6, RPF2, DVL1, ACACA, PHPT1, CENPF, AUP1, REST, EWSR1, SOCS5, HBS1L, TIMM22, PLIN3, LRATD2, SPEN, PXN, CELSR3, HECTD1, SYNC, ERO1A, KLHL18, COX5B, CYP51A1, LXN, ACLY, RAD54B, RAB32, TBC1D10A, SELENON, MRPS31, SIX4, NAA60, THAP2, PEX10, FAHD1, PRKD1, GPNMB, RAB6A, RPGRIP1L, RNF170, RBL1, RAB3GAP1, FBXO3, RNF145, CCNA2, NFX1, CSNK1E, DCPH1, PEX13, GPHN, HSPA4, PRDM4, TRAM1, ITGB8, TGM2, NAA38, OMA1, AHDC1, TWIST1, ARMC6, P4HA1, ZBTB8A, SHPRH, OSTM1, PLAGL1, PNRC2, ISL1, EIF2B5, CDK13, CHST3, PTCH1, CREB1, HPCAL1, CASP7, CRLF3, YAF2, RSRC2, MEIS2, ADAMTS6, PSMB2, LCMT1, BUB1, RNGTT, TOP3A, GDF11, B4GAT1, EIF3F, DPYD, MBNL1, CEP170, GAS1, EIF3A, EML3, CCNE1, RPGR, EDEM2, NR1D2, STAMBPL1, SHOX, KRT1, ELOVL5, DPP9, NMT1, SLC4A8, USP15, DPM3, DDB2, ARAP1, KIF4A, NFIA, ABCC2, APOL1, NDUFB10, DNAJC4, CBX2, TYW1, TOR2A, MRPS28, HAUS4, NUDT5, MT-ND2, CHEK1, GAL, KLHL21, SMC1A, GRB2, CDT1, HUS1, ABHD8, TPM4, TFE3, USE1, GRSF1, GTF3C1, PAXBP1, EDC4, TAF5, DCAF17, STARD3, MGAT2, YES1, UBR1, NDUFS5, RBL2, IL20RB, ALG11, PTGES3, TAX1BP1, SELENOI, MED15, RCN1, PON1, ABCC3, GANAB, FRG1, SNAP23, FBXO45, CISD3, LIPT1, COX7C, CPE, HSD17B4, XPA, CDK4, EEA1, DNAJB6, RAB10, DNAJC1, SNAPC1, NDEL1, LSG1, RIC1, HCN2, OTUB1, ELP4, FKBP14, CENPM, LTB4R, RAP2A, CNTLN, NDUFS3, TRIM52, SLC16A1, RBM33, COX6C, PATZ1, CFL1, DNAJB11, KCNAB2, SNRK, RBBP7, WDSUB1, MINPP1, RNF138, UBXN2B, SRPK1, PLK2, B2M, RFX5, ZNF598, NOSIP, ARMC8, MED7, SH3GLB1, HS6ST2, TAF7, GOT2, RHEB, DDX17, ITPK1, NOA1, PRPF31, PBX1, MANEA, ELK3, SLK, NFAT5, UFL1, FRA10AC1, EIF2S1, MT-CO2, DPP3, KCTD9, TRIM11, BUB3, POLD1, S100A4, IDS, WBP1, ID3, DUS3L, PDE3A, CBS, DNPH1, STAU1, IL7, ABCB10, CHPF2, GABRE, ZBTB26, CPZ, RNF149, RNF20, RBM4, FUNDC1, PARG, OXCT1, PUS10, CD44, ARL3, TBC1D13, ARMC10, F8A1, SRP9, GNB2, KANSL1, COX8A, PAIP1, ANKIB1, ZCCHC9, MRPL42, MMP15, NIP7, PRCP, EIF4E, MPHOSPH10, LIN9, ROBO1, NLK, PPP2R3A, NFKB2, SCML1, NSUN3, SETD3, ARL2, CHPF, PFDN4, IFT122, CLIC4, OLA1, SAP18, CCL5, KLC1, P3H4, HOXA10, HACL2, RAB1A, CMAS, RAVER2, IGF2BP2, ADPRS, SNRNP70, GPR87, HNRNPR, IRF3, NGRN, MRPL45, PALLD, ALKBH7, GNS, TBC1D17, MLX, INTS1, BRCA1, WASL, PSMB3, MTMR14, NUP133, FNBP1, ZNF687, SIX1, DNAJA2, PLCL2, DNAJC25, CEP120, KIFBP, VPS29, MAGOH, FADS1, APLP2, MBOAT7, PALM2AKAP2, SCO1, BAX, FDFT1, SWAP70, SORBS2, DYNC2I2, PARP1, HNRNPC, KMT5A, RNPEP, XYLT2, DOHH, NXN, WDR6, C1R, RND3, TSPAN3, EP400, PSMB4, SH3D19, CWF19L2, LANCL1, TRAF3, CHMP7, TUBD1, CEBPG, HS1BP3, CCT5, SUSD2, RBM12, EFTUD2, SEC61A1, MCFD2, INVS, EXTL2, NDUFS8, LTV1, EBP, P2RX4, COX17, TES, COMMD4, TMSB10, PEMT, RNF181, SENP1, ANKRD49, TIMP1, IRAK4, CST3, PIGO, AKAP11, AURKAIP1, GABPA, PLOD2, CASK, COX5A, HMGCR, RHOC, GPC1, RNF187, CAVIN1, PUF60, ANKRA2, PTGES2, RAB13, JAK1, LBR, PPIE, FAM111B, PPP1R18, NRG4, ALKBH5, MSN, BCL6, MBD2, CDC6, PACS1, AGPAT5, MKX, KANK1, PTPRM, SCAMP1, GTPBP1, TXNIP, MYO5A, HAUS1, RBM26, NPC1, EVI5, MT-ND1, NRIP1, ARK2C, LGALS3BP, TTN, NLRX1, BRAP, AGRN, ANXA6, PCM1, PWP1, DNAJB1, MED1, RHOD, VASP, RSAD2, RHOBTB3, EOGT, INTS8, GEMIN4, PRSS56, ARL5A, STRBP, PCBP1, MYORG, ISCU, SLC7A11, SPCS1, CHMP2A, TRAF4, MRPS26, PPP1R10, POLDIP2, MKKS, RIOK2, TAPT1, SIKE1, SLU7, EIF2S2, CDK7, ABCF1, EIF3K, GBF1, ADNP, GATA2, TBCE, SLBP, HIF1A, CREM, SIN3A, RERG, TDG, PKD1, SORT1, STX18, RSKR, ZEB2, VCL, LLGL1, ALG6, AURKB, UBR3, SMARCAD1, POLE3, BNIP2, TIMM21, DCTN2, GOLGA2, ALG13, FNTB, CHD2, ANGPT1, MYOF, FAM234A, ULK1, RAP2B, HPS3, ABCA8, STX7, GRID1, DNPEP, RNMT, RGS3, SPOP, ARL6IP1, SRP14, CWC22, EEF1A1, PFDN1, CNBP, ABCA5, HBP1, DPY30, NPTN, CMC2, MSL1, TAF4, SHPK, TUBB, ATP2A1, PHF6, ARHGAP39, BORA, GIT1, UBXN2A, MSLN, VHL, SNAPC5, TTC19, SOD2, RAB11B, NF2, MICU2, KPTN, RBM42, SORBS3, TTC17, OIP5, JUND, RIN1, RGS2, LIN52, VTN, CEP85, ABCA10, SIK1, SYNPO, SGO1, THOC2, MATR3, CEP55, HSD3B7, CYP3A5, IFNAR1, PAN3, HDAC10, REL, SSR1, LSM4, WDR11, NOTCH2, CBR4, TSLIG1, PEX16, TRIM44, FRAS1, CORO7, PURB, CLNS1A, VAMP3, CLTC, RNPC3, AZI2, RABEP1, PCSK9, MRPS25, DCP1A, THOC5, NFKBIZ, ATG101, TMEM126B, ABCC1, CEP19, PRPF38B, LAMB1, WDR7, IRF2, LSM5, NAP1L5, TIMP2, RNPEPL1, NEURL4, PITX1, NAXD, IGF2BP1, TMX3, UBB, BDNF, OPN3, AP4E1, PHB2, AP1B1, AP2M1, TAF6, CASP3, ALG1, HMBOX1, EIF4EBP1, C4A, ANP32B, PDZD8, AGL, EPS15, NUP153, KBTBD2, RANGAP1, MED24, DYNC2I1, RARRES2, FNIP1, EMC1, DNAJC2, ABCF2, SMARCE1, SMC5, MAK16, CUL2, ORC2, ATF1, RTF2, PRMT9, ABHD13, RIF1, PBK, LZTFL1, NDUFC2, FANCF, LIG1, CEP95, EPS8, SCRIB, PYROXD1, TIMP3, CGAS, TDRD3, SQSTM1, PANK4, RECQL5, SHARPIN, MSH6, POLA2, PARP9, BMP6, XRCC3, POLDIP3, MINK1, MECP2, PARD3, MIF, ING2, KIZ, PLAAT4, SPICE1, CIB1, CYP1B1, ELOVL6, TOLLIP, RAB30, MRM3, MRTFA, CCNG1, WDR24, BAG2, COX6B1, POLI, ABHD12, COQ2, BLOC1S6, BASP1, KTN1, TYW5, USP6NL, PPIF, RCN2, CNDP2, WASF1, VIRMA, MASP2, MTHFD2, CCND1, LSM3, HSD17B10, CSPG4, ZMPSTE24, MIS12, ALG12, BRD7, PAPSS1, PPHLN1, BMP2, HAUS6, RAB23, TIMELESS, FAAP100, DCAF15, CSK, RBM14, BUD23, PKDCC, CAD, CCNT1, PSMB7, APTX, ADAMTS15, RNASEH2B, DNAJC3, RABL3, EDN1, CAMLG, HOXA9, DNAJC19, GAK, KITLG, PRAF2, CTNNB1, YIPF4, PSMD5, PDK1, EML4, RNF8, PZP, GOLIM4, TSPAN15, DOCK5, U2AF1, PSD, ZMYM5, THOC1, UNC45B, SMAD4, OPA1, MKI67, ETV3, EIF2B1, PTPRA, CENPE, STEAP4, NRDC, CHD1, SON, IRS2, XRCC2, SPAG1, ZHX1, GNPAT, ANXA8, CSNK2B, EIF5A, VAV1, EEF2, RAB11A, PPP4R2, ARAP3, SUZ12, FBXL15, PSME3, ZBTB41, ZBTB9, WDR62, GPRC5C, FANCB, TAF11, LTA4H, PCIF1, ARMC5, SVIP, MBD3, NCK1, MED23, SP4, EEF1G, PEX11A, PMVK, DOCK1, LAMTOR2, CEP97, SPECC1, MMUT, XPO5, AHNAK, RB1CC1, SLC35A5, PHAX, TMEM222, BNIP3L, MOSMO, FTH1, DNAJA1, SLC26A6, POFUT4, FBXO11, SMC4, CASP9, KLF3, PSME4, CCSAP, SNAPC3, APP, ZBTB11, KIF3B, ZNF408, PPP1R9B, TSEN15, MORC1, ZHX3, TOMM20, RALA, VPS33B, IGF2BP3, SCYL2, NLN, RAB34, RETSAT, DPCD, DCP2, AASDH, LIMCH1, CDKAL1, NOTCH1, CEP72, GCLM, SGK3, MYSM1, UBE2O, MBTPS2, PTCD2, TPCN1, B4GALT5, TAF1B, COMMD7, LRRC8A, CEBPB, SLIRP, DDX59, ETHE1, MPLKIP, UAP1, ISG15, SEC62, MARCKS, TRIB3, SAMD8, SNRNP27, LAMTOR1, ACADSB, RBM27, DPP8, ATRX, CTSB, PSMA1, MTHFD1, ALDH3A1, PCGF3, FRMD8, EXPH5, ERI2, C3, SNRPB2, MOGS, JMJD1C, ADORA2B, MFAP1, DNAJC15, GTPBP4, CCNB1, CARD6, PPP1R3A, FAAH2, ADAM22, USPL1, TANK, GPR108, MEAF6, VAMP7, PSMA7, CNOT10, KLHL26, BRAT1, POLE4, MEGF8, PDE4A, POLR1F, POMK, AP5S1, PEDS1, PNN, PAK2, SIAH1, PTMA, PI4KA, SERBP1, OTUD3, AFF4, TMX2, FPGS, WNT3, MCUR1, PHLPP1, CEP44, TTI2, PDHX, TRIM38, RBM47, HNRNPK, CDC73, VDAC3, CCDC34, LARP7, ECE1, DDX60, UTP6, UFM1, KLF4, RSPRY1, NDUFAF3, RPS6KA5, DNAAF10, MLF1, PXK, VPS26A, NPM3, MRPS34, AP1G1, EIF3C, SH2D3A, IQGAP1, PCYT2, FSTL3, TBCEL, RBM48, GRHPR, RTF1, KIF7, SLC37A3, POP1, POLE, HMGA1, METTL5, KHDRBS1, MTF1, PICALM, RTEL1, CETN2, FASTKD2, IFIT1, EVPL, CD2AP, MTERF1, DNAI7, CDC7, BRD2, RHOB, DHRS13, CEP57, USB1, PRDX5, TMEM126A, ZBED6, CENPO, ATP2A2, MAD2L2, HM13, CCND3, LDLR, TRIM47, VEGFA, NSUN6, RAP2C, FNBP4, TIMM50, DNM2, TOB1, ECHDC1, ECHS1, IFT25, THRAP3, ARHGAP19, DHRS3, E2F3, CHD9, PTPN23, HELZ, PSMB6, MBD4, FPGT, PIGY, INTS3, PDCD4, TSPYL1, PAPPA, REV1, UBXN8, PSMA3, MSH2, UBE2V1, NFIB, PTPRS, USP1, HECTD2, TRAPPC13, ARID4B, C4BPB, HIBCH, EPB41, FUT8, ZNF644, NCSTN, PDE12, EIF2A, FANCA, NDUFB5, SP140, HSF2, PTP4A2, CHCHD2, PIGB, CCDC85B, P4HTM, SNRNP25, RIOK1, NCAPH2, MBIP, SRD5A1, PRP4K, ZNF638, PNPLA8, HDAC7, FSCN1, MED25, DCTN3, PTPRQ, PRDM5, TBC1D16, TSPYL4, TTC3, CTSC, RAB28, MVP, PSMA4, AXIN1, RRAS, DIO2, ERVW-1, CAV2, ZBTB37, NUP188, PRSS21, ARID2, LNPK, CHSY1, STX5, NDUFB9, PIGK, VTI1B, CALU, FN1, BAG4, ZYX, METTL4, CPD, TM9SF1, WDR70, TSKU, VWA8, RNF168, SPG11, MYL9, ECPAS, ANKRD52, RANBP3, MAP9, DHX33, GPCPD1, GK5, TBC1D2, ABCF3, MDC1, CLU, CD109, SERPINI1, SH3BGR, RACK1, ATG12, TPP2, STAM, PDE7A, MRPL38, DNAJC6, FBXL18, NIN, TRPS1, FBXO30, DNAJC5, ARL5B, MRGBP, HMGN5, SERPINB5, DDHD2, TBX3, AP2S1, GYS1, TONSL, TSLIG3B, RHOG, ANKFN1, FBXO33, WDR20, IRAK1, WBP2, ISM1, HOOK1, KLHL8, TUT1, KATNB1, USP47, DNAJC21, MMD, LMBRD1, NUP85, CKAP2, RCC1, ARFGAP1, KIF22, LUC7L2, DYNLT2B, RAD18, RPAP2, KRT2, VMP1, ANLN, WDR81, NPHP3, TOP2A, MEIS1, TBCA, SP3, H2BC21, DNAJB4, TAF3, CFAP298, OLR1, SETD7, TMF1, ADAMTSL4, IMP3, TBC1D14, GDF15, MTRFR, MGRN1, BLOC1S5, ZBTB45, OSBP, AUH, CASD1, LNPEP, SH3BP5, DZIP3, METTL8, CEP162, RNF5, PDSS1, SH3YL1, NACC2, CCT8, FBXO4, DRAM1, EIF2S3, GGCT, ARHGAP5, PEX1, FOSL1, N4BP2, BAG3, FAF1, SYMPK, S100A6, RUFY3, TC2N, HSPA13, RAB18, THAP4, ARHGEF18, ARHGEF1, IFIT5, CHST14, SLC38A10, DSTN, STAT1, DCAF16, HR, TMCO1, LPP, MTMR9, PKN1, VDAC2, DCAF10, DMPK, ARIH1, CDK9, GSK3A, THOC6, FNIP2, IFT81, NDUFV1, U2AF2, BICD1, GLA, CTC1, FEM1B, RASA3, FAM161A, RELA, TRIP4, ST13, GMNN, GCLC, RPAP1, THAP9, RBBP6, CENPN, TREX1, GOLGA4, MELK, PIKFYVE, TXNDC12, RAD51AP1, ZBTB2, HTATSF1, LACTB, DHX9, XK, NPNT, LAP3, GUF1, NOP58, FLAD1, XRCC4, CAPN15, RTN2, LRIF1, ZC3H8, TSPAN4, CASP1, PEX19, LRBA, BAD, BCL10, CTDSPL2, CTBS, NUMA1, RECQL, POR, EIF3H, SOD1, CLEC2B, VAT1, EHD1, RAB8B, COG8, PIGM, SETD2, YTHDC1, SAFB, CENPP, PKN2, CRIM1, SMG1, ITFG1, PIGF, GSDMD, CCDC77, EXT2, GAA, CNTNAP1, EEF1AKMT4, TACO1, RGL2, EIF2D, ZCCHC8, ADO, TTL, GPRC5D, NDUFA13, HSPG2, SP1, TRAF5, DHX57, SPPL2A

Column: 41598_2024_53422_MOESM4_ESM.xls-TFDB-TFDB
Genes (478): HAND1, SRY, E2F3, BACH2, IRF3, TP63, MEIS1, ZMIZ1, ETV1, IKZF1, GLI1, MAZ, BCOR, CEBPA, PRAME, BHLHE40, RFX2, GTF3A, HNF1B, FOXJ3, E2F7, NFYA, RBL2, MEIS2, MRE11, FOSB, HAND2, POU3F2, MEIS3, IRF9, ETS2, CUX1, HDAC3, CIITA, CREBBP, ARNT, SREBF1, ALX1, CREB1, GRHL2, NR2C2, FOXO1, FOXG1, FOXJ1, LEF1, PBX3, MYEF2, RUNX1, MYB, FOXP2, UBTF, KLF13, FOXO3, NFE2, ATF2, SOX10, FOXF1, LMNB1, EBF1, PTEN, POU2F1, NFATC3, KDM5B, SPI1, VEZF1, BPTF, CDK9, KDM1A, LMO2, PKNOX2, TFDP1, TLX1, SPIB, HDAC1, XBP1, FGF9, FLI1, BRD2, TCF21, ETV7, MAX, VDR, STAT3, TAF3, PKNOX1, POU4F2, DEAF1, TP53, NFYB, KLF4, MTA3, RCOR1, CEBPG, GTF3C2, MITF, ARID3A, NFKB1, STAT6, NPAT, CREM, CAMTA2, MYF6, EPOP, GLI2, TTF1, BRD3, ZNF143, NR0B1, OTX2, ASCL2, TP73, CBX3, SMC3, SUMO1, FOXO4, BMAL1, REPIN1, BRF1, GATA3, YBX1, MAF, SUZ12, DDIT3, PAX3, EZH1, NR5A2, TBX2, SOX2, TCF7L2, ZNF711, SALL4, SIRT6, MAFB, ESR2, PPARGC1A, TGIF1, TEF, E2F1, KLF5, IRF8, SMC1A, RELA, BMI1, CEBPB, THRA, USF2, FOXA1, IRF6, HOXA9, PHF8, ENO1, KLF3, THRB, TBL1X, ZFP42, MYBL2, TCF7, TBX5, POU2AF1, HOXA6, KLF15, PALB2, RBPJ, ELK4, CENPA, ZBTB10, NR2F2, TEAD4, BRCA1, RBCK1, E2F4, TBXT, HEY1, KDM4A, NIPBL, NANOG, TRIM24, ZIC2, BARHL1, ELL2, PRKDC, ZBTB4, MYOD1, NRF1, POLR3A, ISL1, ZEB1, TCF12, FOXI1, RXRB, SUMO2, MAFA, IRF4, GCM1, CTNNB1, NR1I3, CNOT3, PITX2, RUNX2, NFYC, ZBTB18, BCL11A, PRDM14, ATF3, FEV, ZC3H8, HSF2, DBP, HNF4G, CEBPZ, ZBTB7A, NCOR1, KLF1, GTF2B, TEAD2, TBX3, MTF1, FOXD3, ERMAP, SP3, PRDM1, ORC1, MEF2A, RARG, MYOG, MZF1, ZNF217, NR2F1, GMEB1, COL11A2, HOXD10, PBX1, FOXP1, HNF4A, NR2E3, FOXJ2, RAC3, KLF9, MLXIPL, PURA, HCFC1, NKX2-1, KAT5, GFI1B, NR6A1, PML, TBP, PIAS1, PAX6, TFAP2D, RFX5, FOXD1, ELK1, ICE2, ONECUT1, FOXA3, RARB, NRIP1, E2F2, HINFP, CDK7, FOXH1, WT1, EPAS1, ZBTB17, SIN3A, MYC, LHX3, IRF2, KMT2A, SP2, HDAC2, THAP11, SATB1, SREBF2, PATZ1, ATF5, JUN, HDAC6, RELB, HOXC12, STAT4, STAT2, SRC, MEF2D, NCOR2, NR2F6, SMAD3, ZNF263, FOXA2, ARNT2, POU6F1, ZBTB33, PDX1, EGR4, CDX1, BATF, FOS, TRIM63, RXRA, CDX2, ASCL1, FOSL2, GLIS3, AEBP2, JUND, TAL1, STAT5A, TFAP4, HSF1, KAT8, IRF1, RREB1, EOMES, STAG1, ZNF76, RUNX3, HIVEP1, TFAP2B, KLF6, CDK8, EZH2, POU5F1, LHX2, RB1, SAP30, ZNF274, FOXF2, DDX5, E2F6, MYH11, PLAG1, BCL6, HES1, GATA2, PAX5, FOXM1, HIF1A, E2F8, BRD4, HIC1, GATA6, NKX3-1, EP300, POLR2A, CBFB, PTF1A, GATA4, SNAI1, SMAD1, SMARCA4, PCGF2, ELF5, OGT, NFIC, GUCY2D, NOTCH1, CCNT2, RXRG, ZNF219, FOXP3, HOXD8, ZNF148, TOP1, TEAD1, ATF1, RARA, TRIM28, PPARA, LIN9, NHLH1, AIRE, ZNF92, SP1, HNF1A, LYL1, BDP1, NFATC2, PPARG, ZIC1, ARRB1, TBX21, MECP2, ZBTB7B, MED1, ETV4, EWSR1, SOX17, RAD21, YY1, NEUROD1, BARX2, ELF1, STAT5B, NR1I2, RFX3, JUNB, TCF4, SNAI2, GTF2I, FOSL1, CTBP2, ZNF281, MXI1, REST, CTCFL, TBL1XR1, IRF7, CTCF, PLAGL1, GATA1, ESRRA, TFAP2C, EED, INSM1, ICE1, ELSPBP1, HES4, ZFHX3, HMGA1, CHD1, CBX4, SRF, GMEB2, GLYR1, SMARCC2, CLOCK, PGR, SP4, TWIST1, CHD7, SOAT1, TFCP2, EHF, BACH1, ETV5, TAF1, SMARCC1, CTF1, STAT1, BRD7, KAT2B, FOXK1, EGR1, ZNF280D, SETDB1, BTAF1, ZNF384, USF1, ETS1, GLI3, JMJD6, HOXA1, CASP8AP2, ELK3, ZIC3, SMAD4, SOX9, TGIF2, AR, NFATC1, ESR1, BCL3, TFAP2A, ZFX, NKX3-2, IRF5, RUNX1T1, HOXA10, GABPA, THAP1, DUX4, BHLHE41, SIX5, MEF2C, NR3C1, ERG, TCF3

Column: 41598_2024_53422_MOESM4_ESM.xls-GTRD-GTRD
Genes (568): HOXC5, HSD17B8, SETDB1, NUP98, RARA, TFAP2C, SCRT2, GATA4, YAP1, USF2, KLF1, ZNF266, IKZF3, RUNX2, NCOR2, MAFK, EGR2, SS18, EZH2, CDK9, MORC2, GLIS3, GATA3, ZIM3, EHMT2, INSM2, KDM4C, HMGN3, ZNF84, CDX2, SCRT1, NCOA1, STAT5B, MBTD1, TRPS1, NR2C2, ZNF554, CAT, MEF2A, EPAS1, CDK12, ERCC3, KLF5, ERG, CDK2, NFKB2, EGR3, GATA2, WT1, WDR5, HIF1A, VDR, ZNF843, CHD1, NIPBL, UBE2I, CBX5, HNF1B, NFYB, XRCC4, OSR2, SMARCA2, ORC2, NCAPH2, SAP130, KLF9, ZNF175, ZNF610, ZNF362, ZNF213, LYL1, ATF7IP, ZNF687, TBX5, BHLHE40, MZF1, ELK3, BPTF, PHF5A, ASH1L, XRCC5, ZNF449, KDM5C, ZNF623, CBX6, IVNS1ABP, TP53BP1, POU2F2, LDB1, APC, SALL3, BRD4, PBX4, FANCD2, POU2F1, E2F4, RBM22, SAP30, RFX5, TBX2, ATF7, HOXA9, SMC1A, RUNX1, FOXO1, ZBTB21, TBP, ELL2, MEF2D, OGG1, ZFP36, BRD9, FOXP1, SP5, NFYA, ZNF639, EHF, SRCAP, ZNF18, RAD51, TOP1, GABPA, TFAP2A, MYOG, SSU72, TFAP4, CUL4A, HBZ, TRIM24, RELA, ZNF580, FOSL2, MCM7, SMAD2, H2AZ1, PARP1, SMN1, YY1, STAG1, NFRKB, ZNF335, TBX1, PHF2, ZNF366, MAF, DPF2, HMGXB4, CREB1, FOXP3, SREBF2, MYOD1, ID2, ZNF317, ERCC6, CHD8, TFDP1, ZHX1, CHD2, CREB3, CEBPA, ETV1, TRIM28, USF1, RUNX1T1, CTCFL, ZSCAN16, ZEB1, ERCC2, NFKB1, MBD2, PML, ETV6, LARP7, SOX5, POU5F1, ZNF121, THAP11, CEBPB, ZNF558, NSD2, EBF3, CREBBP, ZNF486, TSHZ1, INTS13, TAF3, NRF1, ETV5, ZNF274, ZBTB2, BMI1, KMT2A, JUN, NFE2, ATF4, ZBTB8A, ELF1, ESR2, SIRT6, INTS12, TCF4, ZNF324, MED12, KDM5B, ZXDC, IRF4, KDM6A, ZNF7, PPARG, STAT3, SSRP1, GFI1B, TAF1, RBBP5, BCL11B, NKX2-1, HDGFL3, ARID2, GTF2B, ZNF316, CDK7, BRD7, MAFG, HOXB13, ZNF490, PAX7, NANOG, VEZF1, EOMES, KMT2B, HAND2, DNMT3B, ZNF350, ONECUT2, NCOA3, ZSCAN22, CTCF, ASH2L, KAT7, HIC1, HES1, RAD21, HDAC2, TWIST1, TRIM25, HNF4A, CLOCK, MYB, MLLT1, PCGF2, ZNF586, GABPB1, CEBPZ, SP2, RELB, HNRNPLL, SOX13, MBD4, PTEN, RUNX3, TAF15, AMH, MYBL2, KLF15, GRHL2, HEYL, NFKBIA, BRD2, AFF1, GATAD2B, ZNF280D, HDAC1, SOX2, CXXC1, PRDM1, CXXC4, PEX2, THAP1, ASCL2, CBX1, L3MBTL2, STAT1, AHR, TP73, PRMT1, SIX2, SNAI2, HIF3A, ZNF664, EP300, ZBTB7A, PBX2, GTF2F1, MYC, MSC, SOX17, MAZ, FOS, GFI1, GRHL3, ATF2, RBFOX2, BRCA1, ZBTB14, NFYC, MXI1, BRD1, HLF, SPIB, JARID2, SP140, PRKCQ, ME3, TCF12, AGO1, ETV2, CBX3, TCF3, SOX4, CHD7, ARID1B, NEUROG2, ZNF384, ZNF592, CBX2, ZBTB11, RING1, GLIS2, KLF12, ZNF770, SMAD3, ZNF143, PHOX2B, FLI1, ZNF24, STAT5A, SON, ZNF280A, FEZF1, EMX1, ZBTB33, NR3C1, CDKN1B, CEBPD, FOXM1, HOMEZ, SP1, PTBP1, ZNF584, NEUROD1, ZNF518A, DCP1A, GATA1, ELF4, LMNB1, E2F7, MGA, ZNF589, PRDM6, SUMO2, ZSCAN5A, SRSF3, ZNF217, GLIS1, ZNF680, FOSB, KDM2B, SIX5, AR, ZFP64, ZFHX2, SIN3A, CHD4, DLX1, BCOR, IKZF2, ESR1, SMAD1, MTOR, KLF6, KAT5, FOXA1, CIC, ZHX2, CBFA2T3, KLF4, MYCN, RB1, SMARCC1, MITF, TP63, SMAD5, ZNF48, HOXD1, EMSY, MBL2, NELFE, SP4, CNOT3, BRD3, HEY1, MUC22, NFIC, INTS11, RBM14, HINFP, RBL2, PADI2, ZIC2, SMAD4, PRDM10, LEF1, FOXH1, ASCL1, FOXA2, SETX, E2F6, SUMO1, PRDM14, GATAD2A, SUPT5H, JUND, TEAD4, JMJD6, ZNF778, TBXT, NOTCH1, INO80, KLF13, MLLT3, TCF7L1, STAG2, RBM25, IKZF1, ZNF467, CHAMP1, PGR, PALB2, PHF8, MAPK14, TET2, SMARCA4, RXRA, ZFX, ZBTB16, ZNF382, HOXA4, TARDBP, TEAD1, BCL11A, HOXA5, EED, PLAG1, CREM, ZNF35, NONO, EP400, NFATC1, ZNF83, LMNA, HEXIM1, ZNF263, DTL, IRF1, ELF3, CDK8, NFIL3, ZNF92, IRF5, ZNF766, KAT8, MEF2B, RAG2, ZBTB48, HSF1, KLF16, RBPJ, MXD3, PAX3, KDM6B, MECOM, EBF1, NR5A2, SCML2, MYOCD, MNT, TP53, ILF3, HOXC8, ETS1, ZNF574, CSNK2A1, BCL3, KLF17, ZNF585B, MAFF, ZNF596, PATZ1, ZNF341, KDM4A, NELFA, ZNF205, CRY1, LEO1, KDM5D, OTX2, CENPA, HMGB2, JUNB, HIRA, E2F8, SIRT1, ZNF207, BCL6, SPDEF, PIAS1, PBX3, FOXK2, ARNT, TCF7L2, CBFA2T2, RCOR1, E2F1, SRF, AFF4, TAL1, ZNF629, KLF11, RNF2, UBTF, TRIM22, TBX21, ZMYM3, TET3, DUX4, SPI1, ZNF784, BCLAF1, ZBTB42, ATF3, REST, ZNF140, MAX, E2F3, HCFC1, HMBOX1, STAT6, SFPQ, ZBTB6, PKNOX1, CDC73, ZBTB44, GATA6, ATF1, NR2F2, NCOR1, ZBTB17, DDIT3, SMC3, SUZ12, ME1, PRDM11, KDM1A, XRN2, PAX5, TBL1XR1, ZBTB40, PRDM9
